Paper: PMC9453677
Source: Rummagene, which extracts columns of genes from supplementary tables. Genes are given as human symbols even where the study used another organism, and not in the table's order.

Column: Table1.DOCX-0-Table_S_1_Differentially_expressed_Necroptosis-Related_genes
Caption: Click here for additional data file
Genes (35): PLA2G4E, HSP90AB1, PLA2G4D, CAMK2A, MYCN, ALK, IL1A, DNMT1, LEF1, IL1B, CAPN2, CDKN2A, SMPD1, BACH2, HDAC9, TLR3, PLA2G4B, KLF9, FLT3, FAS, TRAF5, MAPK10, IL33, PGAM5, IFNG, RBCK1, PLK1, TNFRSF10A, MYC, BID, TNFRSF10B, PYGM, TNFSF10, BCL2, TERT

Column: Table3.DOCX-0-Table_S_3_Differentially_expressed_Necroptosis-related_lncRNAs
Caption: Click here for additional data file
Genes (21): DNMT1, RBCK1, IL1B, TRAF5, TNFRSF10B, TNFSF10, TERT, BID, KLF9, PLK1, HSP90AB1, SMPD1, IL33, FAS, TNFRSF10A, LEF1, MYC, BCL2, TLR3, PGAM5, CDKN2A
